Paper: PMC4172222
Gene lists read by software from the paper's tables and supplementary files (Rummagene). Names were converted to human gene symbols, whatever the organism studied; row order is not kept.

Column: supp_jem.20132496_JEM_20132496_TableS1.xlsx-Fig-Unnamed_0
Caption: Supplemental Material
Genes (21): CCL2, TIMP1, IL5, IL27, CALCA, IL10, IL13, CXCL11, CXCL10, CCL5, IL6, CCL17, CCL1, TREM1, CCL11, IL17A, IL4, IL7, IL2, IL3, CXCL9

Column: supp_jem.20132496_JEM_20132496_TableS1.xlsx-Fig_Suppl-2_4-Unnamed_2; supp_jem.20132496_JEM_20132496_TableS1.xlsx-Fig_Suppl-2_4-Unnamed_9; supp_jem.20132496_JEM_20132496_TableS1.xlsx-Fig_Suppl-2_4-Unnamed_16; supp_jem.20132496_JEM_20132496_TableS1.xlsx-Fig_Suppl-2_3-Unnamed_2; supp_jem.20132496_JEM_20132496_TableS1.xlsx-Fig_Suppl-2_3-Unnamed_9; and 4 more
Caption: Supplemental Material
Genes (22): TREM1, IL7, CCL1, IL2, IL10, IL3, CXCL9, CXCL13, IL13, CCL17, IL27, IL1RN, TIMP1, CXCL10, CXCL11, IL5, CALCA, CCL5, C5, IL4, IL6, IL17A
